Paper: PMC11189905
Source: Rummagene, which extracts columns of genes from supplementary tables. Genes are given as human symbols even where the study used another organism, and not in the table's order.

Column: 41408_2024_1080_MOESM3_ESM.xlsx-Table_S2_Driver_Gene_List-Hugo_Symbol
Genes (268): ABL1, ACTB, ACTG1, ANKRD17, ARID1A, ARID1B, ARID5B, ATM, ATR, B2M, BCL10, BCL11A, BCL2, BCL2L11, BCL6, BCL7A, BCR, BIRC3, BIRC6, BLM, BRAF, BRINP3, BTBD3, BTG1, BTG2, BTK, CALR, CAMK2D, CARD11, CASP8, CBLB, CCL4, CCND1, CCND3, CD22, CD274, CD58, CD70, CD79A, CD79B, CD83, CDC50A, CDC73, CDKN2A, CELSR2, CHD1, CHD8, CHEK2, CHST2, CIITA, COQ7, CREBBP, CRIP1, CTNNB1, CUL4B, CXCR4, CXCR5, DCAF6, DDR2, DDX10, DDX3X, DDX6, DICER1, DNMT3A, DTX1, DUSP2, EBF1, EEF1A1, EP300, ETS1, ETV6, EZH2, FAS, FBXW7, FHIT, FIP1L1, FLT3, FLT4, FOXC1, FOXO1, FOXP1, FUBP1, FUS, FUT5, GNA13, GNAI2, GNAS, GOLGA5, GPC5, GRB2, GRHPR, H1-2, H1-3, H1-4, H1-5, H2AC17, H2AC6, H2BC12, H2BC21, H3C2, HASPIN, HLA-A, HLA-B, HLA-C, HLA-DMA, HLA-DMB, HNF1B, HNRNPD, HNRNPU, HRAS, HVCN1, IDH1, IDH2, IGLL5, IKBKB, IKZF1, IKZF3, IL16, IL6, INO80, IRF4, IRF8, JAK1, JAK2, JAK3, JUNB, KCMF1, KIT, KLF2, KLHL14, KLHL21, KLHL6, KMT2C, KMT2D, KRAS, LAMA5, LIN54, LRIG3, LRP1B, LTB, LYN, MAGT1, MAML2, MAP2K1, MAP4K4, MARK1, MCL1, MDM2, MECOM, MEF2B, MET, MGA, MPEG1, MSH2, MSH6, MTOR, MYB, MYBPC2, MYC, MYD88, MYOD1, NANOG, NAV1, NCOR1, NCOR2, NF1, NFKB2, NFKBIA, NFKBIE, NFKBIZ, NLRP8, NOL9, NOTCH1, NOTCH2, NRAS, NSD2, OSBPL10, P2RY8, PAPOLG, PARD3, PAX5, PCM1, PDE4DIP, PHF6, PIK3CA, PIK3CD, PIK3R1, PIM1, PIM2, PLCG1, PLCG2, POU2AF1, POU2F2, PPP1R9B, PPP4R3A, PRDM1, PRKCB, PRPS1, PTEN, PTPN1, PTPN11, PTPN14, PTPN6, PTPRD, PTPRK, RAD9A, RARA, RB1, REL, RELN, RHOA, RRAGC, RUNX1, S1PR2, SCRIB, SETD1B, SETD2, SETD5, SF3B1, SGK1, SH2B3, SIN3A, SMARCA4, SOCS1, SPEN, STAT3, STAT5B, STAT6, SWAP70, SYK, TAF1, TAP1, TBL1XR1, TBX22, TCF3, TCL1A, TET2, TGFBR2, TIPARP, TLN2, TLR2, TMSB4X, TNFAIP3, TNFRSF14, TOX, TP53, TRAF3, TRIP12, TRRAP, U2AF1, UBE2A, UBR5, USP6, VPS13B, WAC, WEE1, XPO1, YY1, ZBTB7A, ZC3H12A, ZEB2, ZFAT, ZFHX3, ZFP36L1, ZFX, ZNF292, ZNF423, ZNF608

Column: 41408_2024_1080_MOESM4_ESM.xlsx-Table_S3_WGCNA_Modules-Ensembl_Gene_ID
Genes (191): ADAM32, ADGRF1, AFF2, ANKRD13A, ARID3B, ASB13, ASB4, ATP8A1, AUTS2, B4GALNT2, BATF, BCL6, BFSP2, BICD1, BPNT1, BPTF, BRWD1, BTNL9, C18orf32, C4orf36, CAMK1, CCDC138, CD22, CDK14, CERS4, CFAP20DC, CHD6, CPNE3, CRHBP, CRIP3, CUX1, CYB5R2, DDI1, DEF8, DENND3, DGKD, DNAH3, DNAJC10, DNASE1, DRC10, DTX1, EAF2, EBF1, EEIG1, EEPD1, EFCAB5, ESR2, EVPLL, FADS3, FAM241A, FBXO15, FGD6, FUT8, GADL1, GARRE1, HDAC1, HIP1R, HMCES, HMGN1, HOXA3, ICOSLG, IFNLR1, ILDR1, IRAG2, IRF4, ITPKB, IZUMO4, JADE3, KANK1, KCNH8, LDHAL6B, LIMD1, LMAN1L, LY9, LYPLAL1, MAB21L3, MAML3, MAP4K2, MAPK10, MARCKSL1, MGMT, MIPOL1, MME, MPV17L, MTCL2, MYBL1, MYO1E, MYO3B, NEIL1, NEK6, NLK, NPIPB11, NPIPB2, NUGGC, NXNL2, OSBPL3, P2RY8, PALD1, PCDHGA1, PCDHGA10, PCDHGA11, PCDHGA12, PCDHGA2, PCDHGA3, PCDHGA4, PCDHGA5, PCDHGA6, PCDHGA7, PCDHGA8, PCDHGA9, PCDHGB1, PCDHGB2, PCDHGB3, PCDHGB4, PCDHGB5, PCDHGB6, PCDHGB7, PCDHGC3, PCDHGC4, PCDHGC5, PDGFD, PFKL, PIK3CG, PIM1, PIM2, PLAG1, PLEKHF2, PRAG1, PRKRIP1, PRPSAP2, PTK2B, PTPN1, QSOX2, RAB29, RAPGEF5, RASL11A, RFTN1, RRAS2, S100Z, S1PR2, SAMD12, SEL1L3, SERPINA9, SH2B2, SH3BP5, SH3KBP1, SHISA9, SLX4IP, SNX22, SORL1, SP140, SPATS2, SPRED2, SSBP2, STAG3, STAP1, SWAP70, SYPL1, TASOR2, TEKT5, TIMM10B, TMED8, TMEM108, TMEM212, TMEM45A, TMPRSS6, TNFRSF13B, TNFRSF13C, TNKS, TOX, TPCN1, TRIM72, TTC34, TTC9, USP6NL, VEZT, VGLL4, VPREB3, ZBTB8B, ZC3H11D, ZCCHC7, ZFAND4, ZMAT1, ZNF251, ZNF318, ZNF385C, ZNF556, ZNF594, ZNF608, ZNF70, ZNF8

Column: 41408_2024_1080_MOESM4_ESM.xlsx-Table_S3_WGCNA_Modules-Gene_Name
Genes (204): ADAM32, ADGRF1, AFF2, ANKRD13A, ARID3B, ASB13, ASB4, ATP8A1, AUTS2, B4GALNT2, BATF, BCL6, BFSP2, BICD1, BPNT1, BPTF, BRWD1, BTNL9, C18orf32, C4orf36, CAMK1, CCDC138, CD22, CDK14, CERS4, CFAP20DC, CHD6, CPNE3, CRHBP, CRIP3, CUX1, CYB5R2, DDI1, DEF8, DENND3, DGKD, DNAH3, DNAJC10, DNASE1, DRC10, DTX1, EAF2, EBF1, EEIG1, EEPD1, EFCAB5, ESR2, EVPLL, FADS3, FAM241A, FBXO15, FGD6, FUT8, GADL1, GARRE1, HDAC1, HIP1R, HMCES, HMGN1, HOXA3, ICOSLG, IFNLR1, ILDR1, IRAG2, IRF4, ITPKB, IZUMO4, JADE3, KANK1, KCNH8, LDHAL6B, LIMD1, LMAN1L, LY9, LYPLAL1, MAB21L3, MAML3, MAP4K2, MAPK10, MARCKSL1, MGMT, MIPOL1, MME, MPV17L, MT-ATP6, MT-ATP8, MT-CO1, MT-CO2, MT-CO3, MT-CYB, MT-ND1, MT-ND2, MT-ND3, MT-ND4, MT-ND4L, MT-ND5, MT-ND6, MTCL2, MYBL1, MYO1E, MYO3B, NEIL1, NEK6, NLK, NPIPB11, NPIPB2, NUGGC, NXNL2, OSBPL3, P2RY8, PALD1, PCDHGA1, PCDHGA10, PCDHGA11, PCDHGA12, PCDHGA2, PCDHGA3, PCDHGA4, PCDHGA5, PCDHGA6, PCDHGA7, PCDHGA8, PCDHGA9, PCDHGB1, PCDHGB2, PCDHGB3, PCDHGB4, PCDHGB5, PCDHGB6, PCDHGB7, PCDHGC3, PCDHGC4, PCDHGC5, PDGFD, PFKL, PIK3CG, PIM1, PIM2, PLAG1, PLEKHF2, PRAG1, PRKRIP1, PRPSAP2, PTK2B, PTPN1, QSOX2, RAB29, RAPGEF5, RASL11A, RFTN1, RRAS2, S100Z, S1PR2, SAMD12, SEL1L3, SERPINA9, SH2B2, SH3BP5, SH3KBP1, SHISA9, SLX4IP, SNX22, SORL1, SP140, SPATS2, SPRED2, SSBP2, STAG3, STAP1, SWAP70, SYPL1, TASOR2, TEKT5, TIMM10B, TMED8, TMEM108, TMEM212, TMEM45A, TMPRSS6, TNFRSF13B, TNFRSF13C, TNKS, TOX, TPCN1, TRIM72, TTC34, TTC9, USP6NL, VEZT, VGLL4, VPREB3, ZBTB8B, ZC3H11D, ZCCHC7, ZFAND4, ZMAT1, ZNF251, ZNF318, ZNF385C, ZNF556, ZNF594, ZNF608, ZNF70, ZNF8

Column: 41408_2024_1080_MOESM5_ESM.xlsx-Table_S4_High_Risk_Genes-Ensembl_Gene_ID
Genes (369): A1BG, A1CF, AACS, ABCC2, ABHD3, ABLIM3, ACAA2, ACACA, ACMSD, ACOT11, ACSM5, ADAM32, ADARB1, ADGRF1, ADH1A, ADH4, ADNP2, AFAP1, AFG2A, AFG2B, AGO3, ALDH1L1, ALDH4A1, ALDH8A1, ALOX5, AMDHD1, AMY2B, ANG, ANGPTL3, ANKRD62, ANO1, ANTXR1, AOX1, AP4E1, APOA2, APOB, APOC2, ARFGEF3, ARG1, ARHGAP28, ARHGEF28, ARK2N, ARPIN, ASB4, ASGR1, ASPN, ATN1, ATOSA, ATP10A, ATP1A3, ATP8B1, ATXN7, B3GNT2, B4GALNT2, B4GALT3, BACC1, BAZ2A, BEND6, BHMT2, BOLL, BRD8, C18orf32, C19orf44, C4B, C4orf36, C5, CACNB4, CALD1, CARMIL3, CARS2, CASD1, CBLIF, CCDC198, CCDC74A, CDC42EP1, CDH11, CEP95, CEP97, CEPT1, CFHR1, CFI, CHCHD10, CHPT1, CHRD, CHST15, CLCN6, CLMP, COL22A1, COL6A3, CPB2, CSRP1, CTSK, CYP2A6, CYP2C8, CYP2E1, CYTH1, DACT3, DCLRE1C, DDI2, DENND1A, DFFA, DHX34, DLG5, DMGDH, DPYS, DPYSL3, DUOX2, DUSP12, DYNC1H1, DYNC2H1, EFR3B, EHHADH, EIF2AK4, EMID1, EML1, ENAH, EPHA10, F2, FAM241A, FAT1, FAT3, FBH1, FBXO15, FCRL2, FCRLA, FGFR1, FKBP4, FLNB, GADL1, GALK2, GFM2, GFOD2, GJA1, GLS, GLT8D2, GLYATL1, GNB3, GOT1, GPRC5A, GPT2, GRM8, HAMP, HCFC1R1, HDHD2, HEG1, HMBOX1, HP, HPD, HPX, HSD17B6, HSPA14, HSPA4L, HSPBAP1, IFT57, IGFN1, IL21R, IL34, IL5RA, INTS8, INTU, ITGB4, ITIH1, ITIH2, ITIH3, ITIH4, JMJD1C, KATNAL2, KCNJ6, KDM4C, KIAA1958, KIT, KLKB1, KMT2C, KNG1, KRT10, KRT7, L1CAM, L1TD1, LARP1B, LILRA2, LRRC15, MAB21L3, MAP2K5, MAPK12, MASP1, MCCC1, MDN1, MGA, MGST1, MIPOL1, MKRN2OS, MLLT10, MLPH, MLXIPL, MMP13, MMP16, MPV17L, MSI2, MST1, MTX2, MUC1, MUC4, MUC5B, MUC6, MXRA8, MYH9, NAA16, NARF, NARS1, NBPF3, NEK9, NEXN, NFKB2, NFX1, NFXL1, NOL9, NSUN6, NT5C2, NXNL2, NXPE3, OMA1, OPHN1, ORM1, ORM2, OSBPL10, OSBPL3, PAH, PAN2, PARD3B, PCDH9, PCDHA4, PCMTD2, PDCD4, PDE10A, PDPK1, PEG10, PGBD5, PGR, PHF20L1, PHLDA3, PIAS2, PLCE1, PLG, PLGLB2, PLPP2, PLXNA2, PMEPA1, PMP22, PMS1, POLG2, POLI, PPAT, PPP1R21, PRB1, PRB2, PRB3, PRB4, PRG4, PRH1, PRH2, PROC, PROZ, PRRX1, PRSS23, PSAT1, PTPRS, PUS1, PYGO1, QRSL1, RAB8B, RAP1GDS1, RAP2A, RASEF, RBM39, RCBTB1, RCSD1, RHBDD1, RHOXF2B, RIC1, RIDA, RNF123, RNF144B, RSRP1, RWDD3, S100A9, SBNO1, SCN11A, SEC31B, SEC61A2, SERPINA1, SERPINA10, SERPINA3, SERPINB6, SERPINF2, SF3B1, SHISA9, SLAIN1, SLC22A1, SLC24A2, SLC25A27, SLC38A4, SLIT1, SLX4IP, SMAD7, SMCHD1, SMG1, SND1, SNX9, SOBP, SORD, SPAG4, SPTA1, SRSF6, SYNJ2, TARDBP, TAS1R3, TBCK, TF, TFR2, TG, THAP9, TIMM10B, TMED5, TMEM212, TMEM45A, TMEM63C, TNFRSF19, TNRC6B, TOGARAM1, TOP6BL, TPD52L1, TPM1, TPO, TRANK1, TRIM23, TRIM72, TRMT10C, TRMT11, TRMT13, TRPV6, TSEN2, TTC21A, TTC34, TUT4, UCKL1, UPB1, URB2, USP28, USP45, VTN, VWA3A, WASF1, WASHC4, WDR11, WDR75, WTIP, YAP1, YLPM1, ZBTB11, ZBTB48, ZBTB8B, ZC3H11D, ZFP69, ZNF469, ZNF556, ZNF609, ZNF8, ZNF804A, ZSCAN29

Column: 41408_2024_1080_MOESM5_ESM.xlsx-Table_S4_High_Risk_Genes-Gene_Name
Genes (382): A1BG, A1CF, AACS, ABCC2, ABHD3, ABLIM3, ACAA2, ACACA, ACMSD, ACOT11, ACSM5, ADAM32, ADARB1, ADGRF1, ADH1A, ADH4, ADNP2, AFAP1, AFG2A, AFG2B, AGO3, ALDH1L1, ALDH4A1, ALDH8A1, ALOX5, AMDHD1, AMY2B, ANG, ANGPTL3, ANKRD62, ANO1, ANTXR1, AOX1, AP4E1, APOA2, APOB, APOC2, ARFGEF3, ARG1, ARHGAP28, ARHGEF28, ARK2N, ARPIN, ASB4, ASGR1, ASPN, ATN1, ATOSA, ATP10A, ATP1A3, ATP8B1, ATXN7, B3GNT2, B4GALNT2, B4GALT3, BACC1, BAZ2A, BEND6, BHMT2, BOLL, BRD8, C18orf32, C19orf44, C4B, C4orf36, C5, CACNB4, CALD1, CARMIL3, CARS2, CASD1, CBLIF, CCDC198, CCDC74A, CDC42EP1, CDH11, CEP95, CEP97, CEPT1, CFHR1, CFI, CHCHD10, CHPT1, CHRD, CHST15, CLCN6, CLMP, COL22A1, COL6A3, CPB2, CSRP1, CTSK, CYP2A6, CYP2C8, CYP2E1, CYTH1, DACT3, DCLRE1C, DDI2, DENND1A, DFFA, DHX34, DLG5, DMGDH, DPYS, DPYSL3, DUOX2, DUSP12, DYNC1H1, DYNC2H1, EFR3B, EHHADH, EIF2AK4, EMID1, EML1, ENAH, EPHA10, F2, FAM241A, FAT1, FAT3, FBH1, FBXO15, FCRL2, FCRLA, FGFR1, FKBP4, FLNB, GADL1, GALK2, GFM2, GFOD2, GJA1, GLS, GLT8D2, GLYATL1, GNB3, GOT1, GPRC5A, GPT2, GRM8, HAMP, HCFC1R1, HDHD2, HEG1, HMBOX1, HP, HPD, HPX, HSD17B6, HSPA14, HSPA4L, HSPBAP1, IFT57, IGFN1, IL21R, IL34, IL5RA, INTS8, INTU, ITGB4, ITIH1, ITIH2, ITIH3, ITIH4, JMJD1C, KATNAL2, KCNJ6, KDM4C, KIAA1958, KIT, KLKB1, KMT2C, KNG1, KRT10, KRT7, L1CAM, L1TD1, LARP1B, LILRA2, LRRC15, MAB21L3, MAP2K5, MAPK12, MASP1, MCCC1, MDN1, MGA, MGST1, MIPOL1, MKRN2OS, MLLT10, MLPH, MLXIPL, MMP13, MMP16, MPV17L, MSI2, MST1, MT-ATP6, MT-ATP8, MT-CO1, MT-CO2, MT-CO3, MT-CYB, MT-ND1, MT-ND2, MT-ND3, MT-ND4, MT-ND4L, MT-ND5, MT-ND6, MTX2, MUC1, MUC4, MUC5B, MUC6, MXRA8, MYH9, NAA16, NARF, NARS1, NBPF3, NEK9, NEXN, NFKB2, NFX1, NFXL1, NOL9, NSUN6, NT5C2, NXNL2, NXPE3, OMA1, OPHN1, ORM1, ORM2, OSBPL10, OSBPL3, PAH, PAN2, PARD3B, PCDH9, PCDHA4, PCMTD2, PDCD4, PDE10A, PDPK1, PEG10, PGBD5, PGR, PHF20L1, PHLDA3, PIAS2, PLCE1, PLG, PLGLB2, PLPP2, PLXNA2, PMEPA1, PMP22, PMS1, POLG2, POLI, PPAT, PPP1R21, PRB1, PRB2, PRB3, PRB4, PRG4, PRH1, PRH2, PROC, PROZ, PRRX1, PRSS23, PSAT1, PTPRS, PUS1, PYGO1, QRSL1, RAB8B, RAP1GDS1, RAP2A, RASEF, RBM39, RCBTB1, RCSD1, RHBDD1, RHOXF2B, RIC1, RIDA, RNF123, RNF144B, RSRP1, RWDD3, S100A9, SBNO1, SCN11A, SEC31B, SEC61A2, SERPINA1, SERPINA10, SERPINA3, SERPINB6, SERPINF2, SF3B1, SHISA9, SLAIN1, SLC22A1, SLC24A2, SLC25A27, SLC38A4, SLIT1, SLX4IP, SMAD7, SMCHD1, SMG1, SND1, SNX9, SOBP, SORD, SPAG4, SPTA1, SRSF6, SYNJ2, TARDBP, TAS1R3, TBCK, TF, TFR2, TG, THAP9, TIMM10B, TMED5, TMEM212, TMEM45A, TMEM63C, TNFRSF19, TNRC6B, TOGARAM1, TOP6BL, TPD52L1, TPM1, TPO, TRANK1, TRIM23, TRIM72, TRMT10C, TRMT11, TRMT13, TRPV6, TSEN2, TTC21A, TTC34, TUT4, UCKL1, UPB1, URB2, USP28, USP45, VTN, VWA3A, WASF1, WASHC4, WDR11, WDR75, WTIP, YAP1, YLPM1, ZBTB11, ZBTB48, ZBTB8B, ZC3H11D, ZFP69, ZNF469, ZNF556, ZNF609, ZNF8, ZNF804A, ZSCAN29

Column: 41408_2024_1080_MOESM7_ESM.xlsx-Table_S6_High_Risk_Mutations-Gene
Genes (102): ANKRD17, ARID1A, ARID1B, ARID5B, ATR, B2M, BCL11A, BCL2, BCL6, BCL7A, BCR, BIRC6, BTG1, BTG2, CARD11, CBLB, CCND3, CD274, CD58, CD70, CD79B, CDC50A, CELSR2, CHD8, CIITA, CREBBP, DDR2, DDX3X, DICER1, DTX1, DUSP2, EBF1, EP300, ETV6, EZH2, FAS, FLT4, FOXO1, FOXP1, GNA13, GNAI2, GRHPR, H1-3, H1-4, HLA-DMB, HNF1B, IGLL5, IKZF1, IKZF3, IL16, IRF4, IRF8, JAK1, KLF2, KLHL14, KLHL6, KMT2D, LAMA5, LRP1B, LTB, MEF2B, MGA, MTOR, MYBPC2, MYC, MYD88, NFKBIA, NFKBIE, NOL9, NOTCH2, OSBPL10, PAX5, PIM1, POU2F2, PRDM1, PTEN, PTPRD, PTPRK, RELN, S1PR2, SETD5, SF3B1, SGK1, SMARCA4, SOCS1, SPEN, STAT6, TAP1, TBL1XR1, TET2, TNFAIP3, TNFRSF14, TP53, TRAF3, TRRAP, UBR5, WEE1, ZEB2, ZFAT, ZFHX3, ZFP36L1, ZNF292

Column: 41408_2024_1080_MOESM8_ESM.xlsx-Table_S7_Mutation_Pathway-List_and_Desription_of_Genes_Used_for_PathwayLoad_Analysis
Genes (448): ABL1, ACTB, ACTG1, ACVR1, ACVR1B, ACVR2A, AJUBA, AKT1, ALB, AMER1, ANKRD17, APC, APOB, ARHGAP35, ARID1A, ARID1B, ARID2, ARID5B, ASXL1, ASXL2, ATF7IP, ATM, ATR, ATRX, ATXN3, AXIN1, B2M, BAP1, BCL10, BCL11A, BCL2, BCL2L11, BCL6, BCL7A, BCOR, BCR, BIRC3, BIRC6, BLM, BRAF, BRCA1, BRCA2, BRD7, BRINP3, BTBD3, BTG1, BTG2, BTK, CACNA1A, CALR, CAMK2D, CARD11, CASP8, CBFB, CBLB, CCL4, CCND1, CCND3, CD22, CD274, CD58, CD70, CD79A, CD79B, CD83, CDC50A, CDC73, CDH1, CDK12, CDK4, CDKN1A, CDKN1B, CDKN2A, CELSR2, CHD1, CHD3, CHD4, CHD8, CHEK2, CHST2, CIC, CIITA, CNBD1, CNOT9, COL5A1, COQ7, CREB3L3, CREBBP, CRIP1, CSDE1, CTCF, CTNNB1, CTNND1, CUL1, CUL3, CUL4B, CXCR4, CXCR5, CYLD, CYSLTR2, DACH1, DAZAP1, DCAF6, DDR2, DDX10, DDX3X, DDX6, DHX9, DIAPH2, DICER1, DMD, DNMT3A, DTX1, DUSP2, EBF1, EEF1A1, EEF2, EGFR, EIF1AX, ELF3, ELOC, EP300, EPAS1, EPHA2, ERBB2, ERBB3, ERBB4, ERCC2, ETS1, ETV6, EZH2, FAS, FAT1, FBXW7, FGFR2, FGFR3, FHIT, FIP1L1, FLNA, FLT3, FLT4, FOXA1, FOXA2, FOXC1, FOXO1, FOXP1, FOXQ1, FUBP1, FUS, FUT5, GABRA6, GATA3, GNA11, GNA13, GNAI2, GNAQ, GNAS, GOLGA5, GPC5, GPS2, GRB2, GRHPR, GRIN2D, GTF2I, H1-2, H1-3, H1-4, H1-5, H2AC17, H2AC6, H2BC12, H2BC21, H3-3A, H3-5, H3C2, HASPIN, HLA-A, HLA-B, HLA-C, HLA-DMA, HLA-DMB, HNF1B, HNRNPD, HNRNPU, HRAS, HUWE1, HVCN1, IDH1, IDH2, IGLL5, IKBKB, IKZF1, IKZF3, IL16, IL6, IL6ST, INO80, INPPL1, IRF2, IRF4, IRF6, IRF8, JAK1, JAK2, JAK3, JUNB, KANSL1, KCMF1, KDM5C, KDM6A, KEAP1, KEL, KIF1A, KIT, KLF2, KLF5, KLHL14, KLHL21, KLHL6, KMT2A, KMT2B, KMT2C, KMT2D, KRAS, KRT222, LAMA5, LATS1, LATS2, LEMD2, LIN54, LRIG3, LRP1B, LTB, LYN, LZTR1, MAGT1, MAML2, MAP2K1, MAP2K4, MAP3K1, MAP3K4, MAP4K4, MAPK1, MARK1, MAX, MCL1, MDM2, MECOM, MED12, MEF2B, MEN1, MET, MGA, MPEG1, MSH2, MSH6, MTOR, MUC6, MYB, MYBPC2, MYC, MYCN, MYD88, MYH9, MYOD1, NANOG, NAV1, NCOR1, NCOR2, NF1, NF2, NFE2L2, NFKB2, NFKBIA, NFKBIE, NFKBIZ, NIPBL, NLRP8, NOL9, NOTCH1, NOTCH2, NPM1, NRAS, NSD1, NSD2, NUP133, NUP93, OSBPL10, P2RY8, PAPOLG, PARD3, PAX5, PBRM1, PCBP1, PCM1, PDE4DIP, PDGFRA, PDS5B, PGR, PHF6, PIK3CA, PIK3CD, PIK3R1, PIK3R2, PIM1, PIM2, PLCB4, PLCG1, PLCG2, PLXNB2, POLQ, POLRMT, POU2AF1, POU2F2, PPM1D, PPP1R9B, PPP2R1A, PPP4R3A, PPP6C, PRDM1, PRKAR1A, PRKCB, PRPS1, PSIP1, PTCH1, PTEN, PTMA, PTPDC1, PTPN1, PTPN11, PTPN14, PTPN6, PTPRD, PTPRK, RAC1, RAD9A, RARA, RASA1, RB1, RBM10, REL, RELN, RET, RFC1, RHOA, RHOB, RIT1, RNF111, RNF43, RPL22, RPL5, RPS6KA3, RRAGC, RRAS2, RUNX1, RXRA, S1PR2, SCAF4, SCRIB, SETD1B, SETD2, SETD5, SF1, SF3B1, SGK1, SH2B3, SIN3A, SMAD2, SMAD4, SMARCA1, SMARCA4, SMARCB1, SMC1A, SOCS1, SOS1, SOX17, SOX9, SPEN, SPOP, SPTA1, SPTAN1, SRSF2, STAG2, STAT3, STAT5B, STAT6, STK11, SWAP70, SYK, TAF1, TAP1, TBL1XR1, TBX22, TBX3, TCF12, TCF3, TCF7L2, TCL1A, TENT5D, TET2, TGFBR2, TGIF1, THRAP3, TIPARP, TLN2, TLR2, TMSB4X, TNFAIP3, TNFRSF14, TOX, TP53, TRAF3, TRIP12, TRRAP, TSC1, TSC2, TXNIP, U2AF1, UBE2A, UBR5, UNCX, USP6, USP9X, VHL, VPS13B, WAC, WEE1, WT1, XPO1, YY1, ZBTB20, ZBTB7A, ZBTB7B, ZC3H12A, ZCCHC12, ZEB2, ZFAT, ZFHX3, ZFP36L1, ZFP36L2, ZFX, ZMYM2, ZMYM3, ZNF133, ZNF292, ZNF423, ZNF608, ZNF750
